Paper: PMC11371805
Source: Rummagene, which extracts columns of genes from supplementary tables. Genes are given as human symbols even where the study used another organism, and not in the table's order.

Column: 41467_2024_51927_MOESM1_ESM.pdf-3-LOC11766485250
Genes (5): ANKRD17, ARHGAP23, CASD1, CDK6, TOP2A

Column: 41467_2024_51927_MOESM1_ESM.pdf-3-ACVR2B
Genes (8): EIF1, HCFC1R1, IGF2BP1, INHBA, OXSR1, RPL23, SGCE, ZDHHC3

Column: 41467_2024_51927_MOESM1_ESM.pdf-5-Unnamed_3
Genes (32): APOH, BPTF, CACNG1, CACNG4, CACNG5, CDK2, CEP95, DDX5, DGKA, DNAJC14, ERBB3, ERN1, HELZ, IKZF4, KPNA2, MILR1, MMP19, NOL11, PA2G4, PECAM1, PITPNC1, PMEL, POLG2, PRKCA, PSMD12, PYM1, RAB5B, RPS26, SMURF2, SUOX, TEX2, ZC3H10

Column: 41467_2024_51927_MOESM6_ESM.xlsx-FigS5B-gene
Genes (51): ACVR2B, ANKRD17, ARHGAP23, ARL4A, ATP2C1, CACNB2, CAPN7, CASD1, CBX3, CDK6, EIF1, EPOP, GLI3, GLRX5, GPATCH8, GRN, HCFC1R1, HNRNPA2B1, IGF2BP1, INHBA, KAT8, KMT2C, KRCC1, NFATC2IP, NPHP3, OXSR1, PAXIP1, PDCD6IP, QPRT, RARA, RBM33, RBM48, RPIA, RPL13A, RPL23, RPL28, RPSA, SCIN, SGCE, SMARCE1, SNX13, SOSTDC1, STAT3, TGFBR1, THRA, TOP2A, TOPBP1, VOPP1, XIRP1, ZDHHC3, ZNF652
